Gene lists read by software from the paper's tables and supplementary files (Rummagene). Names were converted to human gene symbols, whatever the organism studied; row order is not kept.

Genes (23): ANPEP, CDH1, COL3A1, CRIPTO, DNMT3B, EMILIN1, EPHA1, FAP, FGF5, GBP3, LEFTY1, LMNA, LYST, NANOG, POU5F1, PTPN6, RAB25, RIN2, SALL4, SCNN1A, SOX2, STING1, TERT
Column: ijms-18-00206.nxml--Gene_Symbol
Caption: encoding for collagen proteins, laminin, and fibroblast growth factors, which were upregulated in fibroblasts (**Table 1**)  Genes differentially expressed between human induced pluripotent stem cells (hiPSCs) generated with three reprogramming methods and parental human neonatal foreskin BJ fibroblastsRIN2LMNAEMILIN1TMEM173COL3A1FAPFGF5GBP3LYSTANPEPPOU5F1CDH1LEFTY1TDGF1SALL4RAB25PTPN6EPHA1SCNN1ASOX2NANOGTERTDNMT3B

Paper: PMC5297836
